Paper: PMC9814445
Source: Rummagene, which extracts columns of genes from supplementary tables. Genes are given as human symbols even where the study used another organism, and not in the table's order.

Column: 13148_2022_1420_MOESM2_ESM.xlsx-Table_S4-Unnamed_3; 13148_2022_1420_MOESM2_ESM.xlsx-Table_S4-Unnamed_5
Caption: in BS-seq (Fig. 1b), and abnormal hypermethylation signals of > 1% were observed at **2**  Additional file 2: Table S1. C sites prone to incomplete conversion in EM-seq. Table S2. Quality control metrics for Targeted EM-seq using HCC cell line input from 5 to 20 ng. Table S3. Quality control metrics for Targeted EM-seq from 596 clinical samples. Table S4. Comparison of methylation levels detected from two hybridization batches. Table S5. Summary of patient characteristics. Table S6. Summary of 283 CpG markers. Table S7. Methylation levels of 283 CpGs from clinical samples
Genes (13): ARHGEF15 F9 F2 CENPX DIO2 DIO3 ENPP3 F7 ACKR2 NDUFA2 GPANK1 F8 C9
